Source: Rummagene, which extracts columns of genes from supplementary tables. Genes are given as human symbols even where the study used another organism, and not in the table's order.

Genes (9): CEP152, G3BP2, HNRNPC, PLD1, PLEKHB1, SREBF2, TALDO1, TLE1, VPS4B
Column: 41593_2022_1161_MOESM2_ESM.xlsx-Table_S3-Unnamed_1016

Genes (9): BFSP2, ECE1, EGF, G3BP1, GAB1, KCNK7, KLHL13, PRMT9, UBC
Column: 41593_2022_1161_MOESM2_ESM.xlsx-Table_S3-Unnamed_1017

Genes (10): ANXA5, GABPB1, KIF22, LRRC14, MICA, NFIL3, NUFIP2, PEX7, SGCE, STX4
Column: 41593_2022_1161_MOESM2_ESM.xlsx-Table_S3-Unnamed_1018

Genes (10): COQ8A, FAM194C, FRS3, GABRA1, RSRP1, SDCBP, SLC2A4, TRIP12, UBL7, WBP2
Column: 41593_2022_1161_MOESM2_ESM.xlsx-Table_S3-Unnamed_1019

Genes (10): COX18, COX8A, GABRA2, HOGA1, ITGA6, LOXL2, RGS14, TGM3, TMOD3, TTI2
Column: 41593_2022_1161_MOESM2_ESM.xlsx-Table_S3-Unnamed_1020

Genes (10): AGTR2, C19orf25, CLDN11, FIG4, GABRA3, LUC7L3, PIGB, RGS9BP, SEC24A, SYTL4
Column: 41593_2022_1161_MOESM2_ESM.xlsx-Table_S3-Unnamed_1021

Genes (10): BLM, EGR1, ENO1, GABRA4, GNB4, NKRF, PROM1, TMEM273, TNFSF8, USF2
Column: 41593_2022_1161_MOESM2_ESM.xlsx-Table_S3-Unnamed_1022

Genes (10): ALG13, ALOXE3, CYP2U1, DACT1, DNAJC13, GABRA5, SGSH, SMC1A, TMEM135, UBR5
Column: 41593_2022_1161_MOESM2_ESM.xlsx-Table_S3-Unnamed_1023

Genes (10): CRYBA4, DCTN6, DSC2, GABRB1, IRF5, JUN, NCOA4, NKX2-1, TLX2, TRMU
Column: 41593_2022_1161_MOESM2_ESM.xlsx-Table_S3-Unnamed_1024

Genes (9): AMT, DAAM1, GABRB2, GFRA2, HCN4, LYN, MARK4, SLC30A1, SPRTN
Column: 41593_2022_1161_MOESM2_ESM.xlsx-Table_S3-Unnamed_1025

Genes (9): ALG14, CTBS, CUL7, DYNC1LI1, GABRB3, PPP2R5C, RSPO4, SH2D6, SULT1B1
Column: 41593_2022_1161_MOESM2_ESM.xlsx-Table_S3-Unnamed_1026

Genes (9): ABCG1, BFAR, CLN3, CTSD, GABRD, IL1RN, PROCR, RIN3, TMCO4
Column: 41593_2022_1161_MOESM2_ESM.xlsx-Table_S3-Unnamed_1027

Genes (10): AGO2, CTTNBP2, CYP2S1, GABRE, HUWE1, PDHX, ROR2, RPGRIP1L, SELENOM, TMCO4
Column: 41593_2022_1161_MOESM2_ESM.xlsx-Table_S3-Unnamed_1028

Genes (10): ABTB3, GABRG1, MAFF, MOGS, MYCL, NAB1, SCN1B, STAT3, TTI1, ZNF414
Column: 41593_2022_1161_MOESM2_ESM.xlsx-Table_S3-Unnamed_1029

Genes (9): AR, CBX5, DRAM1, ENG, GABRG2, PDE6B, RAB3GAP1, RBM39, ZMYND8
Column: 41593_2022_1161_MOESM2_ESM.xlsx-Table_S3-Unnamed_1030

Genes (10): ALPL, ENKUR, GABRG3, KCNJ16, MBD1, MED26, RAB3GAP2, SLC2A1, TMEM183A, UBE3A
Column: 41593_2022_1161_MOESM2_ESM.xlsx-Table_S3-Unnamed_1031

Genes (10): ACSL4, AGRN, DCUN1D2, GABRP, GNAO1, IRF7, NFIX, RABEP1, SCARA5, TRIM21
Column: 41593_2022_1161_MOESM2_ESM.xlsx-Table_S3-Unnamed_1032

Genes (8): COL7A1, GABRQ, PRRT3, PTCH1, RAB11B, TMPRSS3, TNIK, WDR73
Column: 41593_2022_1161_MOESM2_ESM.xlsx-Table_S3-Unnamed_1033

Genes (10): ATP6V1B2, FRMD4A, FYN, GAD1, GTF2IRD1, HCN4, IRS1, TDRD7, TMEM14C, ZBTB39
Column: 41593_2022_1161_MOESM2_ESM.xlsx-Table_S3-Unnamed_1034

Genes (10): CD44, CD86, CPT1C, GAD2, NKX3-2, PQBP1, RASGRP2, SH2B2, UPF1, WNT9B
Column: 41593_2022_1161_MOESM2_ESM.xlsx-Table_S3-Unnamed_1035

Genes (9): AP4E1, CRACDL, EIF4EBP2, FUT8, GADD45B, GNG7, HBS1L, MCPH1, ZNF804B
Column: 41593_2022_1161_MOESM2_ESM.xlsx-Table_S3-Unnamed_1036

Genes (10): ANLN, ARHGEF12, CRYL1, GADD45G, NEXMIF, OPA1, PCNT, PIK3CB, SPCS3, TMEM140
Column: 41593_2022_1161_MOESM2_ESM.xlsx-Table_S3-Unnamed_1037

Genes (10): GAK, GRPEL1, MACROH2A1, MCAM, NUBPL, PHC1, RIC3, SERPINI1, SPR, TRIP13
Column: 41593_2022_1161_MOESM2_ESM.xlsx-Table_S3-Unnamed_1038

Genes (10): ERN1, EZH2, GALC, ITGAV, MDFI, MPO, PCLAF, PGRMC1, PKD1L1, ZFP14
Column: 41593_2022_1161_MOESM2_ESM.xlsx-Table_S3-Unnamed_1039

Genes (9): CD4, CXXC5, EBPL, FRMD7, GALNT12, GREM2, HOMER3, PIGX, TK2
Column: 41593_2022_1161_MOESM2_ESM.xlsx-Table_S3-Unnamed_1040

Genes (10): CCNB3, DCAF12L2, ETFB, GALNT18, MAN1A2, PNMA1, PSMB8, SSH1, ZNF37A, ZNF677
Column: 41593_2022_1161_MOESM2_ESM.xlsx-Table_S3-Unnamed_1041

Genes (9): ATP6AP2, COL6A2, GAMT, IFIH1, ING1, RADX, RNF166, SCRIB, ZNF608
Column: 41593_2022_1161_MOESM2_ESM.xlsx-Table_S3-Unnamed_1042

Genes (10): ALKBH1, ARL6IP5, CNST, COLEC11, DERL1, GAS1, ORC6, PCYT1B, STK3, WDR6
Column: 41593_2022_1161_MOESM2_ESM.xlsx-Table_S3-Unnamed_1043

Genes (7): DTD1, GAS2, PDHA1, PDXK, RSL24D1, SETD1A, SLC25A6
Column: 41593_2022_1161_MOESM2_ESM.xlsx-Table_S3-Unnamed_1044

Genes (10): ANGPTL2, ARHGAP39, DRC4, ENTPD1, EPPK1, IL11RA, KCTD2, MOGS, OXER1, USP16
Column: 41593_2022_1161_MOESM2_ESM.xlsx-Table_S3-Unnamed_1045

Genes (9): ADAM28, CSTA, ERCC1, GATA3, ILF2, LSMEM1, LSS, OLFML1, TBCD
Column: 41593_2022_1161_MOESM2_ESM.xlsx-Table_S3-Unnamed_1046

Genes (9): BAG4, CC2D1A, CIB2, CYB5D2, DRAP1, GBE1, PIEZO1, RGP1, SARM1
Column: 41593_2022_1161_MOESM2_ESM.xlsx-Table_S3-Unnamed_1047

Genes (10): AGAP1, ARLN, CAMLG, GBF1, HERC2, MYO15B, QPCT, RFLNB, SRPX2, UBR7
Column: 41593_2022_1161_MOESM2_ESM.xlsx-Table_S3-Unnamed_1048

Genes (10): ARHGEF10, B3GNT9, B4GALT2, FKTN, GBP1, GNA15, HSPD1, IDS, SH3GLB2, SUOX
Column: 41593_2022_1161_MOESM2_ESM.xlsx-Table_S3-Unnamed_1049

Genes (10): ANKRD65, ARHGAP21, CENPE, CSRNP3, GBP2, GM2A, HHEX, NBPF9, PAIP1, TFDP2
Column: 41593_2022_1161_MOESM2_ESM.xlsx-Table_S3-Unnamed_1050

Genes (8): CCDC62, GBP4, HPRT1, KIF22, MAP3K3, MCOLN1, PEMT, XKR7
Column: 41593_2022_1161_MOESM2_ESM.xlsx-Table_S3-Unnamed_1051

Genes (8): CDT1, GBP5, LARP4, MGST2, PEX7, PLOD1, RAB34, TES
Column: 41593_2022_1161_MOESM2_ESM.xlsx-Table_S3-Unnamed_1052

Genes (10): CAMK2G, CX3CR1, DYM, GBP6, GPR37, NUB1, PYCR1, REC8, TTC28, ZSWIM4
Column: 41593_2022_1161_MOESM2_ESM.xlsx-Table_S3-Unnamed_1053

Genes (9): APOL3, C2CD2, CHI3L2, COQ8A, GC, KDM6A, NDUFAF3, TRIM37, VAMP5
Column: 41593_2022_1161_MOESM2_ESM.xlsx-Table_S3-Unnamed_1054

Genes (10): ABCB10, DACT2, DMD, EMILIN1, GCA, IRF9, LPCAT3, PRSS33, VCX3A, ZNF552
Column: 41593_2022_1161_MOESM2_ESM.xlsx-Table_S3-Unnamed_1055

Genes (8): DVL1, FDPS, GCSAM, OSER1, RANBP2, SNAP23, ZNF665, ZNF784
Column: 41593_2022_1161_MOESM2_ESM.xlsx-Table_S3-Unnamed_1056

Genes (10): DCBLD1, FARSA, GCH1, HVCN1, MED24, NELFB, RCE1, RNF41, SCRIB, SMC1A
Column: 41593_2022_1161_MOESM2_ESM.xlsx-Table_S3-Unnamed_1057

Genes (10): ARHGEF3, ATP6V1D, CLASP2, CPO, DIAPH2, GCLC, MRPL12, PGAP3, RECQL4, SLC14A1
Column: 41593_2022_1161_MOESM2_ESM.xlsx-Table_S3-Unnamed_1058

Genes (9): BCL11A, CD52, CRCP, G6PD, GCNT1, H4C2, HSPA12B, INF2, SLC5A6
Column: 41593_2022_1161_MOESM2_ESM.xlsx-Table_S3-Unnamed_1059

Genes (10): DPYD, EBP, ESRRG, GDI1, IDH3G, JUND, LGALS12, MPDU1, PCCB, STAT4
Column: 41593_2022_1161_MOESM2_ESM.xlsx-Table_S3-Unnamed_1060

Genes (10): AOAH, FOXP3, GEM, KPTN, METAP1, NFKB1, OPRL1, STN1, TBC1D19, ZNF793
Column: 41593_2022_1161_MOESM2_ESM.xlsx-Table_S3-Unnamed_1061

Genes (8): CARNS1, CEP83, COX6B1, CPVL, DNAJA1, FLOT2, GEMIN4, TCERG1
Column: 41593_2022_1161_MOESM2_ESM.xlsx-Table_S3-Unnamed_1062

Genes (9): CEBPD, EBP, EEF2, FNTA, GFAP, PUF60, RALGAPA1, SKIC2, VAMP4
Column: 41593_2022_1161_MOESM2_ESM.xlsx-Table_S3-Unnamed_1063

Genes (9): COL15A1, DLGAP4, FOXC1, GFM1, MBP, MKI67, SMARCB1, TTR, ZNF404
Column: 41593_2022_1161_MOESM2_ESM.xlsx-Table_S3-Unnamed_1064

Genes (8): GFOD1, KLHL1, PDLIM1, PTS, RBM15B, TBC1D24, TTC22, ZDHHC8
Column: 41593_2022_1161_MOESM2_ESM.xlsx-Table_S3-Unnamed_1065

Genes (10): ARHGEF4, ASCL2, CILK1, DVL3, FOXRED1, GFOD2, KLRC1, MTRR, VIP, ZCCHC18
Column: 41593_2022_1161_MOESM2_ESM.xlsx-Table_S3-Unnamed_1066

Genes (9): A4GALT, CATSPER2, CTDP1, EARS2, GFRA2, NDUFB11, SLC16A2, SRSF7, SUCLG1
Column: 41593_2022_1161_MOESM2_ESM.xlsx-Table_S3-Unnamed_1067

Genes (8): FAR1, GGT7, KLHL9, LRRC25, NAGS, PAX6, RNGTT, SLC35B2
Column: 41593_2022_1161_MOESM2_ESM.xlsx-Table_S3-Unnamed_1068

Genes (9): CCDC88B, CTSD, GHSR, INPP4A, LRRC32, NHEJ1, RASL11B, RPS16, TNFRSF12A
Column: 41593_2022_1161_MOESM2_ESM.xlsx-Table_S3-Unnamed_1069

Genes (8): BBS1, CACTIN, GIMAP6, MAPK7, PACSIN2, PAK3, SUSD6, ZNF620
Column: 41593_2022_1161_MOESM2_ESM.xlsx-Table_S3-Unnamed_1070

Genes (10): F2RL3, GIMAP8, GOSR2, NECTIN1, PRKACB, REL, RIOK2, SLC31A1, TMEM68, ZNF79
Column: 41593_2022_1161_MOESM2_ESM.xlsx-Table_S3-Unnamed_1071

Genes (10): ADM5, CDK10, CSTB, FKBP10, GIT2, HEBP1, KLRC2, R3HCC1L, RHOBTB1, ZSCAN5A
Column: 41593_2022_1161_MOESM2_ESM.xlsx-Table_S3-Unnamed_1072

Genes (10): ADAP2, COPS2, GJA10, LDB3, NFYA, RAD50, TBC1D9, TH, TMEM69, ZFAND5
Column: 41593_2022_1161_MOESM2_ESM.xlsx-Table_S3-Unnamed_1073

Genes (10): COASY, DPF2, GLDC, LIG1, MAGT1, MED7, MPST, NUDT11, TMEM41A, WDFY1
Column: 41593_2022_1161_MOESM2_ESM.xlsx-Table_S3-Unnamed_1074

Genes (10): ABTB1, AGFG2, CASP3, GLIS3, IFIT1, LARP7, MCM9, MTMR1, POMGNT1, TOX
Column: 41593_2022_1161_MOESM2_ESM.xlsx-Table_S3-Unnamed_1075

Genes (9): CDC20, ELF4, ERVMER34-1, GLMN, HLCS, POU1F1, PPCDC, RAD50, SCAMP1
Column: 41593_2022_1161_MOESM2_ESM.xlsx-Table_S3-Unnamed_1076

Genes (9): CALCA, CDKN1B, CLINT1, GLO1, NFATC1, PRCP, RNASEH2C, RP2, SP140
Column: 41593_2022_1161_MOESM2_ESM.xlsx-Table_S3-Unnamed_1077

Genes (10): CD81, CHST13, GLRA2, HLA-DRA, LDLRAP1, MT1M, REEP2, RPS19, SLIT2, WNT4
Column: 41593_2022_1161_MOESM2_ESM.xlsx-Table_S3-Unnamed_1078

Genes (10): ADAM15, CLEC11A, GLRA3, LAIR2, PYCR2, TCF12, TESPA1, TMF1, UBTD1, XAB2
Column: 41593_2022_1161_MOESM2_ESM.xlsx-Table_S3-Unnamed_1079

Genes (10): ANK3, ANP32E, CEP57, COX10, EHMT2, GLRB, HMGA1, SIX5, SLC47A1, SPECC1
Column: 41593_2022_1161_MOESM2_ESM.xlsx-Table_S3-Unnamed_1080

Genes (9): BPI, CENPO, ENAH, GLRX, LNPEP, LRP5, RTTN, TEX9, TRAPPC2B
Column: 41593_2022_1161_MOESM2_ESM.xlsx-Table_S3-Unnamed_1081

Genes (10): ACAP2, BLMH, CAPS, CYB561D1, FAH, GLRX3, IGF1, KPNA1, PITPNA, PRKG1
Column: 41593_2022_1161_MOESM2_ESM.xlsx-Table_S3-Unnamed_1082

Genes (10): C4B, GLS2, GMCL1, HTR5A, NCKIPSD, PFKFB2, POLR2H, SNX14, TCTN3, UBXN4
Column: 41593_2022_1161_MOESM2_ESM.xlsx-Table_S3-Unnamed_1083

Genes (10): FBXO8, GLUD1, KCNN3, KLRC3, LY86, NEK2, NSD1, VPS45, ZNF142, ZNF397
Column: 41593_2022_1161_MOESM2_ESM.xlsx-Table_S3-Unnamed_1084

Genes (10): DELE1, FBXO25, GBP1, GLUD2, GPR17, GPR4, MAEA, NMT2, PKNOX1, TG
Column: 41593_2022_1161_MOESM2_ESM.xlsx-Table_S3-Unnamed_1085

Genes (9): FTSJ1, GATM, H1-2, LGSN, MED13L, PORCN, SCO2, TXNDC11, ZBTB3
Column: 41593_2022_1161_MOESM2_ESM.xlsx-Table_S3-Unnamed_1086

Genes (9): ADK, AHDC1, CCDC18, DTX4, GLYAT, PHACTR2, RBM11, SORBS3, SPATA7
Column: 41593_2022_1161_MOESM2_ESM.xlsx-Table_S3-Unnamed_1087

Genes (10): AMT, CYP26B1, DDOST, EVPL, GMFG, IBTK, IL1B, PDE5A, TNIP1, TUBB2B
Column: 41593_2022_1161_MOESM2_ESM.xlsx-Table_S3-Unnamed_1088

Genes (10): CCDC71L, CENPN, DYSF, GNA11, GPBP1L1, JAK3, PLIN2, RAB18, RRBP1, SUPT4H1
Column: 41593_2022_1161_MOESM2_ESM.xlsx-Table_S3-Unnamed_1089

Genes (10): ADRA2C, ATXN1, CEBPA, CORO1A, DYNLT1, GNA12, LIPE, LRP11, NDUFS4, NUP133
Column: 41593_2022_1161_MOESM2_ESM.xlsx-Table_S3-Unnamed_1090

Genes (10): AFF1, CALM1, COL3A1, DPEP2, GNA13, GTPBP1, MAP3K4, NDUFB5, PAX6, PLOD2
Column: 41593_2022_1161_MOESM2_ESM.xlsx-Table_S3-Unnamed_1091

Genes (9): ACSF2, ANKH, CFAP58, GNA15, IPO9, LGMN, NPAS2, POLB, SMARCA2
Column: 41593_2022_1161_MOESM2_ESM.xlsx-Table_S3-Unnamed_1092

Genes (10): ARID5A, CDK5RAP1, CDKL5, GNAS, INTS10, MRPS22, NAP1L3, PNPLA6, TSHR, ZKSCAN4
Column: 41593_2022_1161_MOESM2_ESM.xlsx-Table_S3-Unnamed_1093

Genes (10): CHRDL1, CLPTM1L, COL14A1, FBP1, GNB1L, KCNB1, LY75, PRKAR1B, PTPN13, RB1
Column: 41593_2022_1161_MOESM2_ESM.xlsx-Table_S3-Unnamed_1094

Genes (8): CA2, COG5, FAM78B, GNB2, ITGAD, KCNA3, PSAP, S100A13
Column: 41593_2022_1161_MOESM2_ESM.xlsx-Table_S3-Unnamed_1095

Genes (9): GMPPA, GNB4, KIF11, KRI1, LSM2, NTHL1, PI4KB, RASSF5, ST14
Column: 41593_2022_1161_MOESM2_ESM.xlsx-Table_S3-Unnamed_1096

Genes (10): CALR, CHCHD6, CISH, EEF1A2, GNG2, HIRA, PPARGC1A, PSMB6, TMEM119, ZNF446
Column: 41593_2022_1161_MOESM2_ESM.xlsx-Table_S3-Unnamed_1097

Genes (7): CPLANE1, GARRE1, GNL3L, MRAS, SYNGR1, TPP1, VPS33A
Column: 41593_2022_1161_MOESM2_ESM.xlsx-Table_S3-Unnamed_1098

Genes (10): BST2, DEGS2, GGT1, GNLY, IFT88, SCAND3, SWAP70, TMEM156, UBALD1, ZBTB20
Column: 41593_2022_1161_MOESM2_ESM.xlsx-Table_S3-Unnamed_1099

Genes (9): ALDH3B1, BASP1, CASK, GNPDA2, MON2, PEX14, PUDP, TXNL4B, ZDHHC18
Column: 41593_2022_1161_MOESM2_ESM.xlsx-Table_S3-Unnamed_1100

Genes (10): ADGRA2, CEP290, GNPTAB, IGHMBP2, NOTUM, RNF26, SBF2, SH2B1, SHC1, USP5
Column: 41593_2022_1161_MOESM2_ESM.xlsx-Table_S3-Unnamed_1101

Genes (10): ACE, BMPR1B, DISC1, EOMES, GNRHR, GTF2H3, HENMT1, MGAT2, SMCR8, ZMYND11
Column: 41593_2022_1161_MOESM2_ESM.xlsx-Table_S3-Unnamed_1102

Genes (10): C1QL1, CISD2, GOLGA3, MMRN1, PTPA, RAB34, RAP2A, RGS8, UBE2G2, YWHAQ
Column: 41593_2022_1161_MOESM2_ESM.xlsx-Table_S3-Unnamed_1103

Genes (10): CDC14B, GOLGA6L4, GSK3B, ISCA1, PECAM1, SCN8A, SOS1, TBL1XR1, TMEM106C, UNC45A
Column: 41593_2022_1161_MOESM2_ESM.xlsx-Table_S3-Unnamed_1104

Genes (10): C5orf15, CYB561, DCPS, DDX11, DNALI1, GOLGA8B, MLLT11, RAB27B, RUNDC3A, TENT5A
Column: 41593_2022_1161_MOESM2_ESM.xlsx-Table_S3-Unnamed_1105

Genes (8): AGPAT4, CREB1, NT5M, RASGRP1, SELPLG, TOPORS, TSEN54, ZBED3
Column: 41593_2022_1161_MOESM2_ESM.xlsx-Table_S3-Unnamed_1106

Genes (9): CCDC78, CDKN2B, DCDC2, EFNA3, GCK, GON4L, KAT6B, PACC1, ZYX
Column: 41593_2022_1161_MOESM2_ESM.xlsx-Table_S3-Unnamed_1107

Genes (10): AIMP2, DYNC2H1, FOXRED1, GOT2, IL15, NBEA, NME5, PRKCB, ST13, THAP8
Column: 41593_2022_1161_MOESM2_ESM.xlsx-Table_S3-Unnamed_1108

Genes (9): ALDOB, AOC2, ENPP2, GALNS, GPD2, JCHAIN, MAPK11, PSMD7, SMYD2
Column: 41593_2022_1161_MOESM2_ESM.xlsx-Table_S3-Unnamed_1109

Genes (10): APOL4, GPM6B, HCFC1, INAVA, PEAK1, PEX19, TEF, TNFSF13B, TRAP1, YWHAH
Column: 41593_2022_1161_MOESM2_ESM.xlsx-Table_S3-Unnamed_1110

Genes (9): ADGRL1, CDYL, CHSY1, COG8, FOXN3, GPN3, NT5DC1, PCLAF, PNKD
Column: 41593_2022_1161_MOESM2_ESM.xlsx-Table_S3-Unnamed_1111

Genes (10): ACE, AGPAT2, DCTN2, EIF1AX, GET4, GPNMB, LIN7B, MS4A2, PDS5B, UQCRB
Column: 41593_2022_1161_MOESM2_ESM.xlsx-Table_S3-Unnamed_1112

Genes (9): ADGRG5, CLN8, CRKL, DDAH2, EARS2, NIPSNAP3A, NUMA1, RDH12, TMEM106C
Column: 41593_2022_1161_MOESM2_ESM.xlsx-Table_S3-Unnamed_1113

Genes (10): ARHGEF5, ECHDC3, GALNT3, GPR139, MLEC, PDE6B, SHANK1, TIMM44, TLR6, UBQLN4
Column: 41593_2022_1161_MOESM2_ESM.xlsx-Table_S3-Unnamed_1114

Genes (9): CETP, DMD, GPR146, KDM5D, PFN2, PROZ, TMEM67, ZBTB43, ZC4H2
Column: 41593_2022_1161_MOESM2_ESM.xlsx-Table_S3-Unnamed_1115

Genes (10): ANO5, BTN3A3, GPR155, GSR, ITGB3, MAPK10, P2RX7, TCF25, TIMM8A, TMEM45B
Column: 41593_2022_1161_MOESM2_ESM.xlsx-Table_S3-Unnamed_1116

Genes (10): DYNLL1, FOXL2NB, GPR173, IDNK, LAMB1, NDUFA1, PELI2, RTKN2, SCFD2, ZNF133
Column: 41593_2022_1161_MOESM2_ESM.xlsx-Table_S3-Unnamed_1117

Genes (9): ASXL1, BROX, H3C4, KCTD7, MPDZ, NEO1, SNAPC3, TPRA1, VDAC2
Column: 41593_2022_1161_MOESM2_ESM.xlsx-Table_S3-Unnamed_1118

Genes (10): AGPAT2, CCDC160, FSTL1, GPR50, KLHL21, MPZL1, PCDH17, TBR1, TMEM123, TRMU
Column: 41593_2022_1161_MOESM2_ESM.xlsx-Table_S3-Unnamed_1119

Genes (9): ACYP2, ADGRG1, AP1S2, CLN5, KIF21B, LZTR1, RAB23, TBL1XR1, TNF
Column: 41593_2022_1161_MOESM2_ESM.xlsx-Table_S3-Unnamed_1120

Genes (9): DYNC1H1, FNDC10, FOXJ3, GALK1, GPR62, HSH2D, LRRC36, RNASET2, TESK1
Column: 41593_2022_1161_MOESM2_ESM.xlsx-Table_S3-Unnamed_1121

Genes (8): AHNAK, ATP2A3, DCX, GPR68, MRPL2, MTRFR, PLXNC1, SLC68A1
Column: 41593_2022_1161_MOESM2_ESM.xlsx-Table_S3-Unnamed_1122

Genes (9): AMMECR1, ASNS, CREBBP, EIF4G2, GPR83, HMG20A, NALCN, XRCC3, ZNF207
Column: 41593_2022_1161_MOESM2_ESM.xlsx-Table_S3-Unnamed_1123

Genes (8): ADGRV1, AQP9, CEP57, COL16A1, DDB2, TAP1, TSC2, YIPF3
Column: 41593_2022_1161_MOESM2_ESM.xlsx-Table_S3-Unnamed_1124

Genes (9): CREB1, DDX5, EIF2AK3, EXT2, GAL3ST4, GPRASP1, NFKBID, USP18, WNT5A
Column: 41593_2022_1161_MOESM2_ESM.xlsx-Table_S3-Unnamed_1125

Genes (9): ACTG1, CEP95, GPRASP2, PCDHB4, PCNA, PLP1, SLC25A23, ZNF197, ZNF706
Column: 41593_2022_1161_MOESM2_ESM.xlsx-Table_S3-Unnamed_1126

Genes (9): CLN6, GPRIN3, HIBCH, IREB2, KRT18, PEG10, SDCCAG8, SFTPD, SYDE2
Column: 41593_2022_1161_MOESM2_ESM.xlsx-Table_S3-Unnamed_1127

Genes (9): AIFM1, FIRRM, GLMN, GNPTAB, GPS1, HNRNPM, MAPK9, RBCK1, ST8SIA1
Column: 41593_2022_1161_MOESM2_ESM.xlsx-Table_S3-Unnamed_1128

Genes (8): DDX23, EXD3, GPX1, HOOK1, NPC2, PAH, POU3F2, SV2A
Column: 41593_2022_1161_MOESM2_ESM.xlsx-Table_S3-Unnamed_1129

Genes (9): AKT1, APOBEC3F, CITED4, DGKD, GPX3, NEU1, PARP10, PSAT1, SHOC2
Column: 41593_2022_1161_MOESM2_ESM.xlsx-Table_S3-Unnamed_1130

Genes (7): ADGRE1, GPX8, IDH1, SLC29A1, STAU1, ZBTB16, ZMYND11
Column: 41593_2022_1161_MOESM2_ESM.xlsx-Table_S3-Unnamed_1131

Genes (9): BCL2L13, FAM13C, FN3K, GREB1L, MRFAP1L1, PDGFC, POLA2, PTHLH, STAT2
Column: 41593_2022_1161_MOESM2_ESM.xlsx-Table_S3-Unnamed_1132

Genes (9): ARL6, CUL5, DDIT4L, GMNN, GRIA1, KLRB1, MAD2L1, RIN2, SLU7
Column: 41593_2022_1161_MOESM2_ESM.xlsx-Table_S3-Unnamed_1133

Genes (9): GRIA2, HACE1, HRAS, MOB3B, PPP1R21, PRPF31, RPS29, SIMC1, TP53INP2
Column: 41593_2022_1161_MOESM2_ESM.xlsx-Table_S3-Unnamed_1134

Genes (9): ATR, GRIA3, IFFO2, KIAA0586, PHKA2, PMS2, RASA3, SELENOP, STAU2
Column: 41593_2022_1161_MOESM2_ESM.xlsx-Table_S3-Unnamed_1135

Genes (9): ATM, BCAP31, FCHSD2, GRIK2, MMP21, NRXN3, PPP2R2B, RPS24, SLC25A19
Column: 41593_2022_1161_MOESM2_ESM.xlsx-Table_S3-Unnamed_1136

Genes (8): DLX1, DPYSL3, GRIK5, PIP5K1A, PLEKHG5, POT1, PRMT7, SLC2A11
Column: 41593_2022_1161_MOESM2_ESM.xlsx-Table_S3-Unnamed_1137

Genes (9): AFAP1L2, FMNL2, GRIN1, RPH3A, RUFY2, SCN3A, SHOX, TAB2, ZNF385B
Column: 41593_2022_1161_MOESM2_ESM.xlsx-Table_S3-Unnamed_1138

Genes (9): ATF6, GPD2, GRIN2A, HERC6, HRK, PAPOLG, PLEKHB2, SNW1, TUBB
Column: 41593_2022_1161_MOESM2_ESM.xlsx-Table_S3-Unnamed_1139

Genes (8): ATP5ME, CDK2AP1, FH, GRIN2B, OPA3, PRNP, SCYL1, SIPA1L1
Column: 41593_2022_1161_MOESM2_ESM.xlsx-Table_S3-Unnamed_1140

Genes (8): FAM217B, GRIN3A, LAP3, PLCG2, SAMHD1, SLC39A8, VLDLR, ZFYVE26
Column: 41593_2022_1161_MOESM2_ESM.xlsx-Table_S3-Unnamed_1141

Genes (8): ESRRA, EZH2, GMNN, GRIN3B, IARS2, PSMA4, SLC25A36, STAG2
Column: 41593_2022_1161_MOESM2_ESM.xlsx-Table_S3-Unnamed_1142

Genes (8): FBXO34, FSIP1, LIPH, PIK3CG, PTPRO, RGS4, TAF1, ZNRD2
Column: 41593_2022_1161_MOESM2_ESM.xlsx-Table_S3-Unnamed_1143

Genes (8): DKC1, DLL3, EPCIP, GRIP1, GUCY1A1, RIPOR2, RWDD2A, ZFP36L2
Column: 41593_2022_1161_MOESM2_ESM.xlsx-Table_S3-Unnamed_1144

Genes (9): FAM167B, GRIPAP1, INTS10, PDE6A, PSEN1, QSOX2, SLC37A4, STAT5A, TERT
Column: 41593_2022_1161_MOESM2_ESM.xlsx-Table_S3-Unnamed_1145

Genes (8): ACKR1, ACTN1, CCNA2, EIF3D, GRK4, IFT122, PARN, TLE1
Column: 41593_2022_1161_MOESM2_ESM.xlsx-Table_S3-Unnamed_1146

Genes (9): ABHD10, ACO1, DDHD1, ECHDC2, GRK5, PEX5L, RFTN1, SOX9, TINF2
Column: 41593_2022_1161_MOESM2_ESM.xlsx-Table_S3-Unnamed_1147

Genes (9): FRY, GAPT, GRM2, LMF2, PPP6C, RUBCNL, TCN2, TFCP2L1, ZFP57
Column: 41593_2022_1161_MOESM2_ESM.xlsx-Table_S3-Unnamed_1148

Genes (9): ABCD1, AKR1D1, CLIC2, GRM3, MAN1B1, MIEF1, RIC8A, TWIST2, ZNF317
Column: 41593_2022_1161_MOESM2_ESM.xlsx-Table_S3-Unnamed_1149

Genes (9): C3AR1, EIF3B, GRM5, HCRTR1, NDUFA10, NTSR2, STK38L, TRAIP, ZNF628
Column: 41593_2022_1161_MOESM2_ESM.xlsx-Table_S3-Unnamed_1150

Genes (9): CADM4, GRM7, PLOD3, PTPDC1, QSOX1, SCN2A, TYMP, UBE3B, URGCP
Column: 41593_2022_1161_MOESM2_ESM.xlsx-Table_S3-Unnamed_1151

Genes (9): ALOX12B, ATP7B, CD96, ENSA, FN3KRP, GPR19, GRM8, PTPRC, UNC80
Column: 41593_2022_1161_MOESM2_ESM.xlsx-Table_S3-Unnamed_1152

Genes (9): ATIC, DDX25, FAM89A, GRPR, MMRN1, NEDD8, PRDX6, RUBCN, VMA22
Column: 41593_2022_1161_MOESM2_ESM.xlsx-Table_S3-Unnamed_1153

Genes (9): BNIPL, DYM, FAN1, GSDMB, GSTO1, SMO, STEAP2, SYT13, TANGO2
Column: 41593_2022_1161_MOESM2_ESM.xlsx-Table_S3-Unnamed_1154

Genes (9): BSND, CEP350, DHX58, EIF4G3, GSDMC, GSTM3, POP5, RPN2, TRIP4
Column: 41593_2022_1161_MOESM2_ESM.xlsx-Table_S3-Unnamed_1155

Genes (8): ASCC1, GSG1L, KIAA0825, MOV10, NBEAL2, PFAS, RBMX, USP9X
Column: 41593_2022_1161_MOESM2_ESM.xlsx-Table_S3-Unnamed_1156

Genes (9): ARHGAP27, ATP5MC3, CNOT1, COG5, EMC1, GAB3, GSN, IFI16, PRKCSH
Column: 41593_2022_1161_MOESM2_ESM.xlsx-Table_S3-Unnamed_1157

Genes (6): EMC1, GSPT1, HMGCL, MTM1, SF3B2, THRAP3
Column: 41593_2022_1161_MOESM2_ESM.xlsx-Table_S3-Unnamed_1158

Genes (9): AP2M1, ARPC1A, ASIC1, FGFR1, GNB5, GSS, KPNB1, NPC2, RRM2
Column: 41593_2022_1161_MOESM2_ESM.xlsx-Table_S3-Unnamed_1159

Genes (9): CCP110, COPB2, GRIA3, GSTM1, PIGG, PIR, PTMS, SCN9A, SLC2A6
Column: 41593_2022_1161_MOESM2_ESM.xlsx-Table_S3-Unnamed_1160

Genes (9): ACAD11, ATF3, GSTM3, GTF2E2, ICAM3, IQCB1, MDK, OPA1, SOCS2
Column: 41593_2022_1161_MOESM2_ESM.xlsx-Table_S3-Unnamed_1161

Genes (9): CLPB, CSK, GSTP1, IMMT, MREG, PCMT1, RARS2, S1PR1, SMG9
Column: 41593_2022_1161_MOESM2_ESM.xlsx-Table_S3-Unnamed_1162

Genes (9): ADH5, BAG4, GSTT1, MED14, MT-ATP6, PDE10A, SCNN1D, SRCAP, WIPF2
Column: 41593_2022_1161_MOESM2_ESM.xlsx-Table_S3-Unnamed_1163

Genes (8): EFCC1, F8, GREM1, GTF2I, TBCK, TFEB, TMEM167B, U2AF2
Column: 41593_2022_1161_MOESM2_ESM.xlsx-Table_S3-Unnamed_1164

Genes (9): CBL, CFAP54, DBP, GTF2IRD1, HPS1, NET1, SAMD14, TELO2, TMEM165
Column: 41593_2022_1161_MOESM2_ESM.xlsx-Table_S3-Unnamed_1165

Genes (8): ANO8, CDK13, JARID2, PI15, PLEKHO2, RERE, RHOC, RIN2
Column: 41593_2022_1161_MOESM2_ESM.xlsx-Table_S3-Unnamed_1166

Genes (9): AMFR, BPIFB6, FBN1, FLI1, GYPC, ITPR1, KBTBD3, RHOBTB3, TCEAL7
Column: 41593_2022_1161_MOESM2_ESM.xlsx-Table_S3-Unnamed_1167

Genes (9): BCL11A, CALD1, CAMTA1, GZMB, ITPR1, P4HTM, PRSS12, RAMP3, XIAP
Column: 41593_2022_1161_MOESM2_ESM.xlsx-Table_S3-Unnamed_1168

Genes (9): AHNAK, BBOF1, CLEC17A, CLEC4G, H1-0, HIVEP1, NUP107, PIAS1, TRMT10C
Column: 41593_2022_1161_MOESM2_ESM.xlsx-Table_S3-Unnamed_1169

Genes (9): APOC1, FTO, GNB1, H2AZ2, LSR, RPS4X, SERPINB2, TMTC4, TRH
Column: 41593_2022_1161_MOESM2_ESM.xlsx-Table_S3-Unnamed_1170

Genes (8): ARHGEF18, FLAD1, KDM3B, MACROH2A1, PPP2R5A, SCARB2, TAF1, ZDHHC14
Column: 41593_2022_1161_MOESM2_ESM.xlsx-Table_S3-Unnamed_1171

Genes (9): MACROH2A2, PSME1, RCAN2, SAMD9L, SLC35D1, SLC39A8, SLC4A1, SP140, U2AF2
Column: 41593_2022_1161_MOESM2_ESM.xlsx-Table_S3-Unnamed_1172

Genes (9): AP2A2, CRYBB1, GP1BA, HAMP, LMNA, PAX3, PHF21B, PRDM10, TKT
Column: 41593_2022_1161_MOESM2_ESM.xlsx-Table_S3-Unnamed_1173

Genes (9): CYB5R4, DRC2, FCHO1, FRRS1L, GNAI3, GRIN1, HAPLN4, PTDSS1, VTI1A
Column: 41593_2022_1161_MOESM2_ESM.xlsx-Table_S3-Unnamed_1174

Genes (9): AFF3, ATMIN, BBS2, ELAPOR2, FHIP2B, HARS1, IFNG, MED9, SMO
Column: 41593_2022_1161_MOESM2_ESM.xlsx-Table_S3-Unnamed_1175

Genes (7): ACVR1, CLDN5, HAT1, MBD3, SFTPD, SLC39A1, WDR73
Column: 41593_2022_1161_MOESM2_ESM.xlsx-Table_S3-Unnamed_1176

Genes (8): AVPI1, FCRL6, FGF18, HAVCR2, INTU, MAEA, S100A13, SOX11
Column: 41593_2022_1161_MOESM2_ESM.xlsx-Table_S3-Unnamed_1177

Genes (7): ARMCX3, HBD, N4BP2L2, PLEKHG2, PUDP, TRAF3IP3, TRPV4
Column: 41593_2022_1161_MOESM2_ESM.xlsx-Table_S3-Unnamed_1178

Genes (7): CNTNAP4, HCFC1, PRX, PUF60, RWDD2A, SEC11A, SLC49A3
Column: 41593_2022_1161_MOESM2_ESM.xlsx-Table_S3-Unnamed_1179

Genes (6): DPF2, GPD2, PLEKHN1, PPM1D, PRPS1, PTPRZ1
Column: 41593_2022_1161_MOESM2_ESM.xlsx-Table_S3-Unnamed_1180

Genes (7): ACAP2, CTDNEP1, FRG1, HCK, NRAS, SETD1B, TRPC4
Column: 41593_2022_1161_MOESM2_ESM.xlsx-Table_S3-Unnamed_1181

Genes (8): ARHGAP20, CHRNB1, CYP4V2, FMN1, GCDH, HCLS1, METTL3, SURF2
Column: 41593_2022_1161_MOESM2_ESM.xlsx-Table_S3-Unnamed_1182

Genes (8): CAST, HDAC6, HMCES, IFT56, PGRMC1, SFXN1, TNS1, ZFR
Column: 41593_2022_1161_MOESM2_ESM.xlsx-Table_S3-Unnamed_1183

Genes (8): ACTA2, COPG2, COX4I2, HDC, KRABD5, RAB11A, SKP2, SLC16A3
Column: 41593_2022_1161_MOESM2_ESM.xlsx-Table_S3-Unnamed_1184

Genes (8): CAT, CPNE3, DCAF11, HDGFL2, KDM5C, NDUFB6, PTPN5, TMEM200B
Column: 41593_2022_1161_MOESM2_ESM.xlsx-Table_S3-Unnamed_1185

Genes (8): AKT1, COG5, GPATCH2, HDLBP, SASH1, SCLY, SLIT2, TRADD
Column: 41593_2022_1161_MOESM2_ESM.xlsx-Table_S3-Unnamed_1186

Genes (8): CAPN5, GPHN, HEBP2, HSFY2, MAGEL2, TRIB1, UPF1, YPEL1
Column: 41593_2022_1161_MOESM2_ESM.xlsx-Table_S3-Unnamed_1187

Genes (7): MAGEE2, MRPS18C, PSD4, SH2D1B, SLC25A12, SLC2A4RG, YIPF6
Column: 41593_2022_1161_MOESM2_ESM.xlsx-Table_S3-Unnamed_1188

Genes (8): CSN1S1, ELAC2, HERC6, N4BP1, PIAS3, PSMD12, RAB6A, RNF214
Column: 41593_2022_1161_MOESM2_ESM.xlsx-Table_S3-Unnamed_1189

Genes (6): CHD9, CPA6, GTSE1, H3-3B, HES4, RNF115
Column: 41593_2022_1161_MOESM2_ESM.xlsx-Table_S3-Unnamed_1190

Genes (7): GLB1L2, GTF2B, GYG2, HES6, LGR4, RNF40, UCP2
Column: 41593_2022_1161_MOESM2_ESM.xlsx-Table_S3-Unnamed_1191

Genes (6): ADRM1, HEY1, HLA-A, PET100, SLC12A4, SLC4A8
Column: 41593_2022_1161_MOESM2_ESM.xlsx-Table_S3-Unnamed_1192

Genes (6): HEY2, LANCL1, PCNX4, RAB40C, TANK, XRCC4
Column: 41593_2022_1161_MOESM2_ESM.xlsx-Table_S3-Unnamed_1193

Genes (8): CXXC4, DIRAS3, HGF, PHF3, PRKCSH, SLITRK6, WASF3, ZNF358
Column: 41593_2022_1161_MOESM2_ESM.xlsx-Table_S3-Unnamed_1194

Genes (8): ARHGEF12, CCDC39, GBE1, HIGD2A, SHMT1, TMEM179B, UBA7, UPP1
Column: 41593_2022_1161_MOESM2_ESM.xlsx-Table_S3-Unnamed_1195

Genes (8): ARHGDIG, ATRIP, AZU1, DDX19B, FOXO3, HINT1, NBPF15, RNMT
Column: 41593_2022_1161_MOESM2_ESM.xlsx-Table_S3-Unnamed_1196

Genes (8): ALG14, GLI2, HIPK2, HMGN1, KMO, MIA3, SDF2, ZNF274
Column: 41593_2022_1161_MOESM2_ESM.xlsx-Table_S3-Unnamed_1197

Genes (7): CD163, DGKD, HIRIP3, PDHX, PFKP, PKN1, TOPBP1
Column: 41593_2022_1161_MOESM2_ESM.xlsx-Table_S3-Unnamed_1198

Genes (7): ACD, AK2, GGPS1, GOLGA8A, H1-1, INSM1, SLC7A11
Column: 41593_2022_1161_MOESM2_ESM.xlsx-Table_S3-Unnamed_1199

Genes (8): AAAS, ALDH3A2, CSF2RB, H1-2, ITGB3, PER1, SLC35E3, XK
Column: 41593_2022_1161_MOESM2_ESM.xlsx-Table_S3-Unnamed_1200

Genes (8): AEBP1, DNAJC7, EIF3M, FAT4, H2AC8, MS4A3, RIMBP3B, RIT1
Column: 41593_2022_1161_MOESM2_ESM.xlsx-Table_S3-Unnamed_1201

Genes (6): H2AC11, IFITM1, KIF3A, SFSWAP, TGM6, TMED7
Column: 41593_2022_1161_MOESM2_ESM.xlsx-Table_S3-Unnamed_1202

Genes (8): AK4, APEX2, FCHSD2, H2AC12, PIK3C2B, PRICKLE2, TLR7, TNFSF13B
Column: 41593_2022_1161_MOESM2_ESM.xlsx-Table_S3-Unnamed_1203

Genes (6): ACADS, ANKRD6, DAPK3, DYNC2I2, H2BC5, POP7
Column: 41593_2022_1161_MOESM2_ESM.xlsx-Table_S3-Unnamed_1204

Genes (8): ARHGAP28, C2orf42, DACT1, EVC2, GPR65, H2BC11, NADK2, SPECC1L
Column: 41593_2022_1161_MOESM2_ESM.xlsx-Table_S3-Unnamed_1205

Genes (8): CD226, DUSP2, GINS2, H2BC12, IMPA1, LY6G5C, PKHD1L1, ZDHHC17
Column: 41593_2022_1161_MOESM2_ESM.xlsx-Table_S3-Unnamed_1206

Genes (6): GMPPA, H3C4, LCK, NAB1, SLC6A6, ZNF70
Column: 41593_2022_1161_MOESM2_ESM.xlsx-Table_S3-Unnamed_1207

Genes (8): ABHD17B, FOXC1, GABRE, H3C10, NBEA, OSBPL3, RCC1, SHROOM4
Column: 41593_2022_1161_MOESM2_ESM.xlsx-Table_S3-Unnamed_1208

Genes (7): FANCA, GFPT2, H1-0, H4C9, NEURL1, NFIL3, PRCD
Column: 41593_2022_1161_MOESM2_ESM.xlsx-Table_S3-Unnamed_1209

Genes (8): DPYS, DTX3L, H2AC18, JPT1, KCNJ10, RSL1D1, TLR5, TSEN15
Column: 41593_2022_1161_MOESM2_ESM.xlsx-Table_S3-Unnamed_1210

Genes (8): ATP6V1B2, EIF3K, ERLIN2, H2AC20, MAGED2, NDUFAF2, PRDX1, PTPN22
Column: 41593_2022_1161_MOESM2_ESM.xlsx-Table_S3-Unnamed_1211

Genes (8): ACLY, ARHGEF1, ARHGEF28, CACFD1, CASP2, H2BC21, KDELR2, NUP50
Column: 41593_2022_1161_MOESM2_ESM.xlsx-Table_S3-Unnamed_1212

Genes (8): BEST1, H3C14, IGF2BP3, MAP3K2, RBBP4, SORCS2, SPTLC3, SYMPK
Column: 41593_2022_1161_MOESM2_ESM.xlsx-Table_S3-Unnamed_1213

Genes (8): EIF1AX, FARSB, GOT1, HMGB2, INPP5A, KLHL24, NANS, ZNF875
Column: 41593_2022_1161_MOESM2_ESM.xlsx-Table_S3-Unnamed_1214

Genes (8): CAMSAP1, CIB1, DSP, EIF4A2, HLA-A, POSTN, RAB39B, TENT5A
Column: 41593_2022_1161_MOESM2_ESM.xlsx-Table_S3-Unnamed_1215

Genes (8): CCNO, FCHSD1, HLA-B, HS3ST5, PIK3R1, POLA2, STAM, ZBTB40
Column: 41593_2022_1161_MOESM2_ESM.xlsx-Table_S3-Unnamed_1216

Genes (8): ABCA3, CORO2A, GRM6, HLA-DQA1, PRSS35, RNF216, SNPH, TMEM59
Column: 41593_2022_1161_MOESM2_ESM.xlsx-Table_S3-Unnamed_1217

Genes (8): BATF, FILIP1L, HLA-DQB1, PPOX, PTRH2, SAE1, SMAD2, SYNGR2
Column: 41593_2022_1161_MOESM2_ESM.xlsx-Table_S3-Unnamed_1218

Paper: PMC9630117 (part 8 of 13)
